Paper: PMC4198675
Gene lists read by software from the paper's tables and supplementary files (Rummagene). Names were converted to human gene symbols, whatever the organism studied; row order is not kept.

Column: 12864_2014_Article_6543.pdf-7-Official_gene
Genes (24): AHSG, APOA2, APOA4, B4GALT1, C3, C6, CD14, CFB, CFH, COTL1, F2, FN1, ITIH4, LBP, LPO, MIF, PGLYRP1, PRDX1, PRDX2, PYCARD, S100A12, SAMHD1, THBS1, VDAC1

Column: 12864_2014_Article_6543.pdf-8-Official_gene
Genes (37): A2M, ALB, ANXA6, BGN, COL1A1, COL1A2, COL6A1, COL6A2, COL6A3, CP, CSN1S1, CSN3, DCN, DES, FBN1, FGA, FGB, FGG, FLNA, FN1, H1-2, HBA1, HBB, HP, HSP90B1, HSPG2, ITIH4, LCN2, MYH10, MYH9, MYL6, S100A12, S100A8, S100A9, SERPINH1, TGM2, THBS1

Column: 12864_2014_6543_MOESM6_ESM.xlsx-GO_and_KEGG-Protein
Caption: DIA analysis (Additional file **6**)  Additional file 6: DIA analysis of expressed proteins in mammary gland tissues. Biological Process (BP), Molecular Function (MF), Cellular Component (CC) or Interpro (IPRO) related to those pathways for mastitic vs. healthy cows. Flux represent the direction of each pathway (green color = inhibition, yellow color = stable, red color = activation with different color intensities according with the level of up-regulation or down-regulation). Blue lines show the impact of each GO Term. (XLSX 354 KB)
Genes (23): A2M, ALB, ALDH1A1, ALDH2, COL1A1, COL1A2, COL6A1, COL6A2, COL6A3, CSN1S1, FGA, FGB, FGG, FN1, HP, HSPG2, ITIH4, LCN2, S100A12, S100A8, S100A9, SERPINH1, THBS1
